Paper: PMC13505381
Source: Rummagene, which extracts columns of genes from supplementary tables. Genes are given as human symbols even where the study used another organism, and not in the table's order.

Column: jciinsight-11-195194-s002.pdf-1-Unnamed_1
Genes (16): PTCH1 SMAD2 NOTCH1 CD79A ERBB3 CUX1 ATM KIT APC SETD2 CHEK1 CEBPA PRDM1 TCF3 TP53 PIK3CA

Column: jciinsight-11-195194-s002.pdf-1-9B_9C_10A_10B_10C_10D_11A_11B5
Genes (21): EXO1 NOTCH2NLC NOTCH1 FGFR4 SMAD2 ABRAXAS1 PRUNE1 BRCA1 ESR1 LRP1B ATP7B FANCA NSD1 ROS1 NTRK1 CBLC SMAD4 ERBB3 CRLF2 DNAJC6 GEN1

Column: jciinsight-11-195194-s004.xlsx-Fig_1C-Unnamed_6
Genes (1795): SEPHS1 MESP1 ARMC6 UBE2G2 R3HCC1L GALNT16 THOC5 NLE1 ARHGAP19 OAF LLGL2 BCL11B C1orf226 BRD9 EPHX1 TSEN54 GLRX3 VAPB ALDH18A1 SMC3 OPLAH VKORC1 TNNC1 GFM1 CDX1 CENPV RPRD1B SLC9A8 TIPE1 RCN3 TXNRD2 SHANK1 PCNT LAG3 GSTO1 CA11 PHLDB3 NEK3 CRKL GTSE1 C2CD2 ARSJ AOX1 AQP11 ARFGAP1 MRPL52 PHLDB1 CDIPT ISYNA1 CCDC137 NSUN2 DEXI CLSTN1 BAHCC1 MAPK7 PYCR2 NOL9 SLC13A3 CYB5A YRDC NUTF2 NOC2L KCMF1 ZNF519 CHKA MCM8 DOCK6 MIPEP SLC11A2 CLMP BAIAP3 DOK1 SH3GL1 MSANTD2 TPP1 SLC19A3 PAAF1 TEAD3 GOT1 FBXO41 AKR1B15 CCNL2 STUB1 NRBP2 KIF3B NR5A2 TPPP3 PDCD6 CRIP3 LMAN1 TMEM186 MYLK2 ADISSP KLF13 CDHR5 AK7 DNTTIP1 PLEKHG5 THAP3 SLC37A1 DDX28 TYRO3 RELL2 CHMP6 PLAGL2 BAIAP2 DCTPP1 ABCA7 PRSS8 FBXW9 PANK1 MPND LDB1 DHDDS CTXN1 POLB SUB1 FBF1 UBE2C FUT3 KIF20A CD151 FSD1 METTL5 CBX8 KIF20B ABCB6 SLC15A1 SPHK2 TUBG1 SIK3 NADK2 PSPC1 POLR3E EIF4EBP1 FASTKD3 PPOX STX16 ARHGEF16 TNFAIP2 VPS35 LASP1 APOA2 NELFA EXOC2 CCDC57 TIRAP NUCB1 XPNPEP1 PISD PAPSS2 NHERF4 BRD7 SLC29A3 MINPP1 GCSH ANKRD49 SNRPD3 KIF1B PKP3 WDR45B UTP6 UTS2R LIPT2 CCNY GAB2 CALHM2 TRAF4 AP2A2 COQ5 CCDC24 HTRA1 GALC CLDN10 BRAT1 TMEM41B SKA3 SLC2A1 BEST1 TIAL1 FASTKD5 ZFPL1 GRK5 ELN RBM38 GAL3ST1 ACTR3C CTNNBIP1 FBXL15 UPF2 RBCK1 CNPY4 GGT7 SPATA2 CLDN9 PDXK FBXO44 SPSB3 DLGAP1 HGS AMBRA1 ANKRD46 VPS25 CUL7 EIF3F SCRN2 LZIC TMTC4 HEATR4 FKBP1A CDH26 TMEM123 RPL27A TRAF2 GMPS BAG4 CDKN3 UBN1 SLC7A1 CCND3 GGA2 DPAGT1 PPP1R10 VTN C5orf22 PARVB CRIM1 IFT52 ORAI2 EME1 MRPS23 TULP4 BCL2L13 UBE2J2 H6PD BEND7 TSN PUS7 GAB1 HNF1A GOLT1B ITCH DPY30 RAB40C NRGN PARK7 MN1 HMBS EXOC3 SLC45A3 MRPL36 ACAP3 UPK3B CLCN1 PPL RSPH14 CPTP NDUFB8 TBC1D24 OGFOD2 ATG13 REM2 PHKA2 EFCAB6 SS18L1 SNX21 ADNP DNAAF19 C17orf58 SLC22A31 MT1F FZD7 ITGB1BP1 NELFCD SMAD7 KDM4D WDR24 RAE1 KIFC2 CDK2AP2 MED9 LRP5 KIAA2013 OVOL1 TRPM5 PITPNB ZMAT5 ASH2L ESAM DVL2 THOC6 DDX21 NOC3L ZNF202 ARL16 YTHDF1 ZNF671 SEMA4G CEBPB PRKD2 N4BP2L2 SEC22A TNNC2 EIF6 MPP7 KMT2A TMEM255B FAM216A ZFYVE27 PCBP4 TMEM97 METRN C1orf159 HHEX PODXL ZDHHC8 RPL37 SULT1A1 BDH1 PHF13 ARHGAP23 OCEL1 TACC1 KNTC1 CHD7 TGFBR3 ANKRD42 DGCR6 SLC6A20 AURKAIP1 MRPS34 ACTBL2 E2F6 P3H3 SEC61A1 PPIL1 ICAM4 CALM2 RHBDF2 ABCB9 BHLHA15 TGFB1 TSKU DRC8 PGD ZMYM2 RPL22 ACADSB C1QL1 CYBA BMP8B STARD10 ZDHHC6 WDR70 RBM15 ZNF764 AMIGO2 CORO1B TSR1 EIF4EBP3 DGCR2 EHD1 CTDNEP1 YPEL3 ARL5B PRDM2 PIGT SGSM2 BCR ZNF543 PAG1 SMYD5 ABI2 ADRM1 FKBP8 SKI RBP7 PCID2 FCER1G ZNF593 TTI1 DPH7 TNRC18 PFKL NME3 EP400 TERT SYNM VPS13D MFN2 MOCS3 BOP1 CCDC127 NAT9 GLT8D1 ANKFY1 MRPL43 SH3BGRL3 ZNF318 HSPG2 FOLR1 NHERF1 GNPAT PKD1 HMGCS1 CARNS1 LCMT1 KIF18B KIF23 RRP1B MLX CFAP68 PIGU DDX50 PATZ1 SPN FAR1 EBAG9 SLA DNAJC11 SLC16A3 KAZALD1 NMU NOS1AP AGPAT3 SFXN2 GNB1L COL2A1 LZTS3 MPG L1TD1 EIF3C ARHGAP39 GPR157 RECQL4 DHPS TFF3 NIPBL TRAPPC10 CCT5 CEP85 PRAC1 SECTM1 MRPL21 ATPAF2 FBN3 CHST13 LIME1 LRRC59 FXR2 TRIT1 PAIP1 PTGR2 NAA16 IWS1 MAP3K8 MINK1 INPP5A SCAF4 EVX1 ADAM9 SLC33A1 CDK5RAP1 EARS2 EVA1C MOGAT3 STC2 PUSL1 LAMB2 SLCO2B1 CD164L2 ANKRD16 LRRC69 PLD6 SUV39H1 ZNF587B MXRA8 GOLGA6L10 YAP1 RTKN USE1 CHAC1 MMP14 ZFAND2B PRKCZ SPSB2 VDAC3 NDFIP2 ARFGAP2 GNB1 CFAP45 LSS MTFR1L NDE1 RALGAPB GLB1L2 WNT11 VAMP5 THEM4 EIF2A RNF181 ZC3H13 AJUBA ALKBH5 SNTA1 STX5 PAQR5 IL18BP PROSER2 FADS1 SPINK4 IMPA2 MCUR1 IKZF5 ARL2 SEC24C FOXK2 COG2 ALYREF TSPAN4 SLC2A4RG DCLRE1C CXXC5 SLC35F2 COQ7 NEU3 PRADC1 PEX6 CRLS1 FLOT1 DLG4 C17orf107 ZGPAT NT5M DHCR7 MRPS30 ZG16 FBXL12 PEMT NMT2 SYT7 NR1I2 P2RX5 IL22RA1 CECR2 PGS1 DNAJC17 CTNNBL1 FRZB NDRG4 DPY19L4 PPRC1 DNAJC3 NELFE NFRKB ZSWIM8 TTF2 DMBT1 TRIP13 MZT2B ANPEP MAN1C1 PROCR AGTRAP RASSF4 CD68 ANO9 PES1 ZNF623 CDC20 PTTG1 DROSHA HSD3B7 NFS1 CRELD1 PEX16 ROCK2 ZNF304 ALG11 CDK18 TBC1D30 XPO4 LRRC24 USP24 KCTD20 NFKB2 PRODH SETD1A ADSL AHSG EFEMP2 MAZ CDH16 AVPI1 TPMT TM9SF3 IGFLR1 YBX2 TUBA4A FBXO2 ENDOD1 NUP98 NPIPB3 SLC41A3 NEURL3 AMN1 DYNC1H1 FOXP4 MXD3 LRTOMT PRRC2A INPP5F KAT6A ARF1 ASPH PRKAA1 ZCCHC3 B4GALT5 GPT SP6 FN3KRP GALM ASPHD1 TMEM80 BMP2 ECT2 PLSCR4 NNT SPAG4 NEK2 TRPC4AP ANO6 SMARCD2 FARP1 BMPR1A COL6A1 SCNN1D ENO1 SULT1A2 STMN3 SLC5A3 ECH1 PSD2 CAMTA1 ITGB5 SCML1 TRIB3 BCL2L1 ALDOA POLR2C COQ10A PHGDH ADAMTS15 CFAP46 MYBL2 SPAG7 ASPSCR1 ZNF74 GIPR TRMT2A PIH1D1 CHTF18 SNCG RNF157 SLX4 SMARCA4 PPP1R9B GPAA1 DSN1 ABL2 AMDHD2 PLIN2 SRXN1 SAXO4 BCL9L RICTOR ICE1 RNF207 SEC23IP SEMA6A NCBP2 ARFRP1 WDR35 PNPLA3 UBFD1 OGG1 ZZEF1 UBAC2 EXOSC5 PDP1 SUPT4H1 PDXP MTMR2 CYB5D2 DYNLRB1 AIP RFWD3 MUC17 SEC24D CACNB1 GUCD1 SOBP DGKH MYLK SCAMP4 HOXB9 IDH2 NPC1L1 JAK3 EMP3 CDCA3 TNFRSF25 ATXN2L PROSER3 KCNK6 BTBD3 NKIRAS2 NUP93 NDUFS6 WDR11 HM13 HMMR SLCO4A1 PTGER2 PYCR1 PMM2 SYS1 BIN2 COPB1 BAG3 WDR62 TLCD1 MB21D2 HDAC6 SF3B6 CIAPIN1 SRM STAMBP TMEM41A TMPRSS2 SLC30A2 ICMT DENND1C FRAT1 TCP11L1 PALM ADIRF PDP2 ATL2 TMEM205 NMD3 TSNAXIP1 USP36 MICAL3 NDUFAB1 MPRIP SLC39A5 EDC4 CLEC16A MTOR PROSER1 ARFIP2 TAF6L CDK5RAP3 LRRC56 LRRC61 PTGES PIF1 MMP1 FAM217B SHPK CASZ1 TMPRSS4 TUFM TMEM216 SLC25A1 PRSS53 CNNM2 ZNF354C COL8A2 ZFP1 ACP5 KCNK5 CDC25B SLC7A11 GPR153 TMEM45B SLC7A6 TGIF2 SLC29A1 KAT8 LPCAT1 CDK11B PER3 MIF4GD SHD HYOU1 DCLRE1A FRMD3 SERPINH1 USP14 DGCR8 RNF126 SPRY4 TRIO LCOR LLGL1 PHLDB2 TRPM2 MMS19 MTRF1 CRYAB CENPB MPV17L MYRF NIPSNAP1 STIM1 RAB3D DGUOK CUL9 RASA4B ATG9A KLK1 RIPPLY3 MRPL48 CDCA4 RSPH1 FGD3 ABT1 ZNRF3 MRPS6 RUVBL1 CLASP1 ACAT2 THBS1 RAC3 ZSCAN21 ARCN1 PSTK IGF2 GTPBP3 C2orf15 MTCL2 ARMC5 BCKDHA SEMA3G PAGE2B INTS4 SLC25A33 MBNL2 SHMT2 TM2D2 DENND5A GGA3 CD79A DDB1 CLDN15 FDXACB1 ZNF773 WDR59 MED19 MAST1 AKR1C1 METTL23 HK1 CNBD2 HIF3A KDM1B C22orf39 GRINA FAH ACACA XDH PVR SIGIRR PIGQ NDUFV1 LATS2 INHBE TTPAL TCAP MST1 LIMK2 IPO7 AUP1 ACVR2B TTC31 PLXNA1 CHMP1A CTSZ NT5DC2 POLD4 INPPL1 DPM1 TMEM139 SLC25A19 SLC25A42 ZBTB46 MPZ HOXA11 ARAP1 PSMA7 PSMA1 ADCY5 PICALM TP53RK HCFC1R1 EFHC1 RSF1 CHID1 RFX2 SYN2 PACSIN3 GAS2L3 RANBP1 RPS6KB2 ERCC2 ABHD8 RPTOR LAPTM4B GCOM1 AUNIP PDIK1L NADK NOL4L KCNIP2 DDHD2 LAMTOR4 DALRD3 ANAPC11 FBLN1 CHRNE TMEM201 AP5Z1 SLC7A4 S100A5 PF4 PYGM BET1L CNPY3 WDR90 SRPK3 ACSBG1 PRPSAP1 ZNF689 TMEM37 GPR65 ST6GALNAC4 DRICH1 ETV4 PCYT2 FSTL3 TMEM126B IDH3B YDJC TMEM231 PDK2 SAMD14 NUDT5 RPL21 KDM1A TPD52L2 REEP2 RAB42 TBC1D20 MXI1 URB1 TMEM101 NRXN2 HAGH VAMP3 PAOX NPAS2 CYC1 AKR1B1 CCDC78 LAMA5 MFGE8 SIRT6 GALNS DNM3 LRRC23 PDIA5 GLUD1 DIP2B TNFRSF1B COPB2 TRMT6 TFAP4 FRS3 RGS22 FAM151B C5orf34 EML2 HPX RAD51D SENP3 SLC38A9 ALDH1A1 ATP6V1C1 KCNAB2 FBXO27 CWC15 SUSD2 NF2 HTRA2 GARNL3 DIAPH3 GOLPH3 SKP2 HOXB2 CYP2W1 SREBF2 THYN1 SHBG ACBD4 MCM3AP ST3GAL2 PAQR4 GFAP QTGAL DNTTIP2 LRRC63 TMEM59L CABIN1 GCHFR ACSF2 PYROXD2 ZNF777 HRG CUL5 SLIT1 BRCA2 HIPK3 TRPV2 LSM14B GHDC RAMP2 CENPA CCNE1 BRD2 GPI PRKCSH SLC2A14 CLDN11 SAC3D1 NARF SPTAN1 MAF1 FABP1 TARBP1 SPA17 ANKRD40 PLD2 MRGBP NAGS RAB40B NADSYN1 EIF2S2 CEP131 ZNF286A HPS6 ZNF157 ARHGAP32 SMIM14 ANKH DUS2 ZBTB35 BAG2 CTNS SOCS7 OTULIN FADD POU4F1 SLC12A7 VWCE NXPE3 CNTNAP1 ESPL1 UCHL5 RIPK4 TBX6 C2CD2L HERPUD1 CHST6 MARVELD1 GLO1 HINFP MRPL40 IGHMBP2 CFAP263 THAP7 SH2B1 AAR2 NHERF2 PLOD1 BCAR1 PHACTR3 ASXL1 CYBRD1 ZSCAN18 PDE3B GTF3A CDC34 PC SRRM2 CLIC3 MIEN1 UBE4A RPS3 NDUFAF6 LZTS2 SEC14L1 VTI1A ART5 ATP7B DCUN1D2 HOXB8 JMJD8 B3GALT6 BRIX1 CTH TRAP1 SLC35F6 SYVN1 TMEM150B PAFAH1B2 HOXB3 SLC46A1 CLNS1A TPPP ARRB1 ZMIZ1 ARHGEF1 DAXX GDPD5 P2RX4 SUMO3 UQCC2 UBOX5 IMP4 KIAA0753 ESD DNAJC5 STX7 RTN4R TBCB CRACR2B KANSL1 NRTN PPP1R14A GMEB2 PARN TOP1MT SLC2A3 MRPL49 VSIG8 BCAT2 AKR1B10 ST6GALNAC1 ATP11A RPUSD4 LRRC75B IFNAR2 KIF2C MAD2L2 GSK3B NUMA1 PNPLA2 DHX37 EEF1E1 KCNQ1 MBP SSBP4 TF RPUSD1 SPRED2 RERE ACADVL ATP6V1E1 CD2BP2 ZNF646 ZPR1 PITPNM1 NAALADL1 KLHL21 MME CUEDC2 CBL RAVER1 TTBK2 TMED4 VGF POLQ NAT14 MAPK3 FOLR3 MORN4 PLK1 SF3B2 WDR27 SYCE2 PRPF6 RRP8 FKBP1B BKGD TECPR1 WDR4 ACTR1A AKNA SMIM19 STX1B POFUT4 ARHGAP18 TOX3 PYROXD1 ALG9 TRIM3 PEX14 TMEM219 CEP72 NTHL1 RHOT2 ENGASE CDHR2 ATP2A3 C1QTNF3 SFRP5 RNPEP DHX16 EXOSC4 SPAG8 RPS21 HIC2 RALB HAUS4 EVA1B VWA8 TRIM65 MGAT4B ATG16L2 BIN1 RAB24 KBTBD6 CYP4F2 PLA2G15 GRTP1 DYRK1A FCHSD1 RGS19 ZFYVE19 RECQL5 GJC2 SPAST DENND5B VWA1 TMEM52 ITPR3 DCXR NFE2L1 CDC25C LSM14A FOXRED1 SRP68 YIF1B INTS2 ITGB2 SIDT2 EDN1 PAGR1 MYO9B CDC14A DLG5 CHEK1 VMA22 KIF22 C1orf35 INPP5J CDKN2D CACUL1 ARID3B DFFA WNT2B RNF214 GSPT1 OLFM2 CCDC9 S100A4 WDR43 KPNA3 TFG DAP PAQR7 RNF166 DAB2 ACTR5 GSTO2 AHDC1 RRAS2 IKBKB CCDC89 HGH1 THAP11 CAPN5 SLC38A12 ZKSCAN2 SARM1 GBX2 FSCN1 RIMKLA MRPL14 CYS1 ZNF622 BUB1B CUL4A PLEKHG6 EFTUD2 ACOT7 SLC35E4 CAPS TUT1 SMIM13 NCAPD3 CDCA8 CAMK2G WDR74 UPF1 SLC7A2 TAC1 SUSD3 OTOF XYLT2 TSC22D2 HOXB13 PDE7A ENO3 MTMR12 PLEKHO2 EMC6 SERP1 MUC5B C2orf72 ATP2A1 EGF NIPAL4 NSFL1C GHITM TACC2 FASN MCMBP TEX19 ZNF768 ZNF692 NDST2 PPP4C NDUFS8 ITGA3 ADAMTSL4 CTU2 TCTN3 MTG2 F12 MTNAP1 DEAF1 CDC123 SRD5A1 UBTD1 ACSS2 NMT1 TBC1D10B MTHFR ZW10 CMBL TMEM141 PSMD13 FES NAE1 LTK C3 SUPT20H LMBR1L NHLRC2 TRIM67 LRRC47 VPS37C NFKBIE FN3K DNAJC21 HOXB7 QPCTL RNF185 SCAND1 ANKLE1 TTC39A SYNE3 ZNF628 YBEY MAP7D1 SIRT3 TMEM143 RDH10 ITPKA ST3GAL3 TSHZ1 GDPD3 TRMT61A NOP56 CDCA5 SLC29A4 ZNF70 PDRG1 RBP2 TCFL5 NUDCD1 SLC7A5 WNK4 CRY2 EIF3H EIF1AD DTX4 RHBDL1 DGAT1 WASF3 GALK1 COPA FLYWCH1 MSLN PFKFB4 TOP1 MRPL38 OXCT2 SRRM1 NSMCE1 DQX1 LOXL3 LETMD1 MOGS DMXL2 SC5D KLC4 SLC25A11 APOA1 BLCAP RARRES1 UBE4B ZFAND1 MYO10 RBM12 PTPN4 GGA1 GALT MAMSTR AKR1C2 VCF1 UBE2E2 ZNF385C IGF2BP2 TMPRSS5 ATP13A3 RFNG THUMPD1 INO80 KIF1C GNB3 HNRNPL SACK1E TSR3 HVCN1 CSNK2A1 FITM2 BUD13 LSM1 MYO19 SUCLA2 DDX52 CSNK2A2 ESPN BZW2 RGCC NOL10 TRIP10 PPDPF GSTM4 MTIF2 MDC1 COMT RNF167 STOX1 CLCN6 BRF2 TM9SF4 TBC1D16 POLR2G MYL12B COASY SDHA EIF3CL RPLP2 RRAD SLC17A9 B9D1 SLC35E2B ANXA2R PDCD11 SIAH2 L2HGDH NPHP4 NLRX1 TTC33 RNF121 PFKM SHKBP1 COX17 ATAD3A NOB1 WEE1 VPREB3 SH3TC1 SH3BP1 SLC3A2 G0S2 WDTC1 NUP155 PFN1 CPAP UVRAG CCNF ARHGEF7 FOXRED2 KCTD17 RAB26 FCGRT PALB2 RABAC1 FERMT1 ZMYND19 PRLR RPL26 ID1 TUBA1C FBN2 LGALS2 PTTG1IP ARG2 MPZL3 DVL1 JPH2 RNF216 RIC8A STT3A FANCG COPS3 DBNDD1 PRAC2 UNKL NBPF1 PCGF6 MIIP VPS26B SLC7A7 ARHGEF12 FAM24B EEF1A2 RNASEH2A DLL3 DBP SEMA6B UPK1A PITPNM3 PDXDC1 ADCY7 TAF1D GPX4 LPIN2 RAD9A CPSF1 DNM1 TRAPPC12 WSB1 PRSS36 SOWAHD C1orf174 PPP1R3D TM7SF2 ZFYVE28 GOLGA7 SDF2L1 KREMEN2 SLC1A5 CA4 TRIM66 DAP3 OSBPL2 FAU ROMO1 BANF1 TSTD1 GSTP1 KNOP1 HOMER3 NSMF FTH1 DUSP15 DNHD1 EXOSC8 TRPV1 PLEKHA1 TNFRSF12A UBE2S SIGMAR1 KIAA0319 PLEKHA8 JAG1 GDE1 TFEB CDH3 SIRT7 CBX4 S100A1 GSS RRP1 TAF10 GATAD2A DCTN5 POLR2A UCKL1 PLEKHA2 TMEM91 HNF4A RAD51 SAT2 DLG2 NUTM2A RCC1 EEF1D WFDC2 PPIL2 SRSF8 RPGRIP1L TBC1D12 FTSJ3 MTRR GID8 MAP3K6 WRAP53 GABARAP DNMT3B HAGHL ATP6V1B1 BLTP2 PDZD7 BACE1 LMTK1 AP1M1 MRPL10 RALY TDP2 MNMIP1 VILL PCK2 PLLP PNKD ATP1B3 TTC12 PECAM1 RBL2 IPMK STK4 STARD3 TTC3 TPCN2 MAPK8IP3 RSAD1 IL10RB FMNL1 CHRNA10 PNPT1 ZFR MRPL2 AAMP WBP2 KLHDC3 RAD1 STK35 SHARPIN SAMD10 BCKDK ZNF688 CLPTM1L SACK1D LMBRD2 PNMA2 FBXO4 MAP7 PIEZO1 MVB12A LRRC3 TUBGCP3 AZIN1 PDE8A HS1BP3 RPP30 SLC37A4 HIRA SLC25A22 MAPRE1 PGAP2 SLC6A7 FHL3 NPHP3 RGS10 GPAM ANKRD17 METTL24 ENOSF1 PPP1R16A INCENP METTL2A LRP1 LMO7 GRB14 MTHFD2 CBX1 DRC4 MMP25 KRABD3 LRRC45 DFFB SMPD4 AFAP1L1 DHTKD1 DIXDC1 ZNF771 UBIAD1 MRPS26 BTBD19 RASSF7 ACOT11 TMEM223 SCART1 YOD1 TET3 EXOSC10 CPNE1 MTCH1 FNDC3B CEP164 PIK3R2 AGPS NOD2 IL4R TPX2 SRSF7 NDUFA7 CDKN2A SLC39A4 DRAM2 CALCOCO2 ALDH16A1 NPM3 PTDSS2 TMEM65 ZBTB48 TIMP2 TTC22 GPC2 PHF23 TCN2 MEIS3 SPSB1 HOXA10 FZD4 SETD6 DGAT2 TFDP2 PPP1CA ZNF48 TALDO1 ORC6 PPIF PPFIA3 DIDO1 FBXO6 RNF112 DRG2 TANGO2 PLEKHA4 COLGALT1 GEMIN8 HIF1AN RGS9 CNKSR1 MRPS10 GSTK1 LRRC34

Column: jciinsight-11-195194-s004.xlsx-S_Fig_1B-S_Fig_1B
Genes (19): NOTCH1 CEBPA PRDM1 CHEK1 PIK3CA KRAS KIT SETD2 SMAD2 ATM TP53 PTCH1 KMT2C ERBB3 LRP1B APC TCF3 CD79A CUX1

Column: jciinsight-11-195194-s004.xlsx-S_Fig_1C-S_Fig_1C
Genes (36): EXO1 RNF43 PRUNE1 ESR1 TAL1 ROS1 PIK3CA APC LTBP4 PRKDC ATP7B KRAS IDH1 CBLC NSD1 DNAJC6 NOTCH1 BRCA1 CRLF2 BLM TP53 LRP1B ERBB3 SMAD4 GEN1 TET2 AR SMAD2 KMT2C CHEK1 FANCA FGFR4 NTRK1 ABRAXAS1 CEBPA BRCA2

Column: jciinsight-11-195194-s004.xlsx-S_Fig_1E-S_Fig_1E
Genes (5): ATXN1 ANXA1 CLU LGR5 OLFM4

Column: jciinsight-11-195194-s004.xlsx-S_Fig_2I-S_Fig_2I; jciinsight-11-195194-s004.xlsx-S_Fig_4D-S_Fig_4D
Genes (7): IGF1R IGF2R IGF2BP3 IGF2BP1 IGF2BP2 IGF2 IGF1
